Paper: PMC4989894
Gene lists read by software from the paper's tables and supplementary files (Rummagene). Names were converted to human gene symbols, whatever the organism studied; row order is not kept.

Column: 12920_2016_191_MOESM3_ESM.xlsx-Table_3-Supplementary_Table_3_Dataset_1_results_at_pvalue_significance_of_0_01; 12920_2016_191_MOESM4_ESM.xlsx-Table_4-Supplementary_Table_4_Dataset_2_results_at_pvalue_significance_of_0_01
Genes (19): ITGA7, CC2D2A, SPATS1, GBE1, KCNJ11, IL17RB, JAG1, HADHA, TIMM44, CDH15, PTH, DPT, PDE2A, IL34, CBY2, AKR1E2, DHRS4L2, NIBAN2, KCNH2

Column: 12920_2016_191_MOESM2_ESM.xlsx-Table_2-Unnamed_10
Genes (24): CC2D2A, GBE1, NIBAN2, ADAM17, PDE2A, KCNJ11, CBY2, DHRS4L2, CDH15, PTH, INKA1, SLAMF8, JAG1, HADHA, TIMM44, ITGA7, IL34, MADD, CFHR2, KCNH2, AKR1E2, DPT, IL17RB, TMIGD3

Column: 12920_2016_191_MOESM2_ESM.xlsx-Table_2-Unnamed_11; 12920_2016_191_MOESM2_ESM.xlsx-Table_2-Unnamed_39; 12920_2016_191_MOESM2_ESM.xlsx-Table_2-Unnamed_50
Genes (25): IL17RB, ADAM17, NIBAN2, DPT, ADORA3, AKR1E2, KCNJ11, CDH15, GBE1, JAG1, SPATS1, PTH, TIMM44, CC2D2A, ITGA7, KCNH2, HADHA, SLAMF8, IL34, CBY2, CFHR2, DHRS4L2, MADD, INKA1, PDE2A

Column: 12920_2016_191_MOESM2_ESM.xlsx-Table_2-Unnamed_31
Genes (24): KCNH2, NIBAN2, CC2D2A, MADD, PTH, DPT, DHRS4L2, UBA7, ADORA3, SNAPC2, SLC22A31, AKR1E2, PDE2A, MTSS2, ACTR8, CFHR2, HADHA, SPATS1, JAG1, CBY2, GBE1, ITGA7, ADAM17, ABCC8

Column: 12920_2016_191_MOESM2_ESM.xlsx-Table_2-Unnamed_35
Genes (24): NIBAN2, GBE1, PDE2A, DHRS4L2, KCNH2, DPT, PTH, ADORA3, SNAPC2, ADAM17, MADD, MTSS2, ACTR8, SLC22A31, CC2D2A, ITGA7, AKR1E2, CBY2, CFHR2, KCNJ11, UBA7, SPATS1, JAG1, HADHA

Column: 12920_2016_191_MOESM2_ESM.xlsx-Table_2-Unnamed_43
Genes (24): ADAM17, GBE1, PDE2A, PTH, SPATS1, DHRS4L2, CBY2, IL34, AKR1E2, SLAMF8, CC2D2A, ADORA3, DPT, TIMM44, INKA1, HADHA, ITGA7, KCNH2, KCNJ11, JAG1, MADD, CDH15, CFHR2, NIBAN2

Column: 12920_2016_191_MOESM2_ESM.xlsx-Table_2-Unnamed_54
Genes (22): ITGA7, NIBAN2, GBE1, DHRS4L2, AKR1E2, CC2D2A, UBA7, KCNH2, SPATS1, MADD, PDE2A, ACTR8, ADORA3, CFHR2, HADHA, CBY2, SLAMF8, SLC22A31, DPT, ADAM17, JAG1, ABCC8

Column: 12920_2016_191_MOESM2_ESM.xlsx-Table_2-Unnamed_58
Genes (23): CFHR2, CDH15, SLAMF8, IL34, IL17RB, KCNH2, ADAM17, ADORA3, PDE2A, AKR1E2, GBE1, HADHA, INKA1, KCNJ11, CC2D2A, MADD, SPATS1, CBY2, ITGA7, NIBAN2, JAG1, DHRS4L2, DPT
